Paper: PMC2638151
Gene lists read by software from the paper's tables and supplementary files (Rummagene). Names were converted to human gene symbols, whatever the organism studied; row order is not kept.

Column: 1471-2105-9-S12-S11-S2.xls-Supplementary_Table_2-Unnamed_2
Caption: 81 genes that were conserved in all 18 species presented in HomoloGene (Additional File **2**)  Additional file 2Table S2. Orthologous groups conserved in multiple species  Click here for file
Genes (392): AARS1 ABCE1 ACACA ACSL3 ACSS2 ACTR2 ACTR6 ADK AFG3L2 AHCY AK2 ALDH2 ALDH5A1 ALG1 ALG3 ALG5 ALG6 ALG8 AMD1 ARFGAP1 ARFGAP2 ARHGDIA ARL1 ASCC3 ATAD1 ATG9A ATP5F1A ATP5F1B ATP5F1C ATP5PO ATP6V0A1 ATP6V0C ATP6V0D1 ATP6V1A ATP6V1B2 ATP6V1F ATPAF2 AURKA BMS1 BRF1 BUD23 CAD CARNMT1 CCNH CCT2 CCT4 CCT5 CCT7 CCT8 CDC45 CEBPZ CHMP2A CIAO2B CMPK1 CNOT6 CNOT9 COPB1 COPZ1 COQ2 COQ3 COQ4 COQ5 COQ6 COX10 COX15 CPSF3 CSE1L CSTF3 CTR9 CTU1 CWF19L1 CYC1 DARS1 DBR1 DCAF13 DCAKD DDOST DDX18 DDX24 DDX27 DDX49 DDX6 DHPS DHX15 DHX8 DIS3 DLAT DLD DLST DNA2 DNAJC2 DNAJC21 DOHH DPAGT1 DPH5 DRG1 DRG2 DUS1L DUS2 DUS3L EARS2 EEF1B2 EIF2AK4 EIF2B2 EIF2S2 EIF3A EIF4A2 EIF5B EIF6 ELAC2 ELP3 EMC3 EMG1 ENO1 ETF1 ETFA ETFDH EXOC3 EXOC5 EXOSC2 EXOSC3 EXOSC9 FARS2 FARSB FBP1 FEN1 FH FIG4 FNTA FNTB GATB GCH1 GLRX5 GOT1 GPN1 GRPEL1 GSPT1 GTF2A1 GUF1 GUK1 H4C14 H4C15 HARS2 HIBCH HIRA HK2 HMBS HMGCR HSDL1 HSPA5 HSPA9 HSPD1 IARS1 IARS2 ICMT IDH3A IDH3B IMP3 IPO5 ISY1 IWS1 KARS1 KIN KPNB1 LARS1 LARS2 LIAS LSM14A LSM7 LTV1 MAD2L1 MAK16 MARS2 MCM2 MCM3 MCM6 MECR MEMO1 MOCS3 MON2 MPHOSPH10 MPI MRE11 MRPL11 MRPL3 MRPS12 MTG2 MTHFD1 MTREX MTRF1L MYG1 NACA NAXE NCAPD2 NFS1 NFU1 NFYB NIP7 NMT1 NOB1 NOC3L NOL10 NOP14 NOP56 NOP58 NPEPPS NSA2 NSF NSUN5 NTMT1 NUBP1 NUP155 OAT ODC1 OGDH OLA1 ORC2 OSGEPL1 P4HB PDHA1 PDHB PDP1 PDS5B PES1 PGM3 PHB1 PHB2 PHF5A PIGA PIGK PIGM PIGO PIGU PIK3C3 PISD PLPBP PLRG1 PMM2 PMPCB PNO1 POLE POLE2 POLR1A POLR1C POLR2A POLR2B POLR2C POLR2E POLR3A POLR3B POLR3K POR PPIB PPID PPIF PPME1 PPP1R7 PPP6C PRIM1 PRKAA2 PRPF4 PRPF8 PSAT1 PSMA2 PSMA4 PSMB1 PSMC1 PSMC2 PSMC4 PSMC5 PSMD11 PSMD14 PSMD3 PSMD6 PSMD7 PSMD8 PTPA PUS1 PWP1 PWP2 PYCR3 QRSL1 RAB10 RAB1A RAB5C RAB7A RACK1 RAD51 RAD54L RBBP5 RBM19 REXO4 RFC1 RFC3 RFT1 RIOK2 RNASEH2A RNMT RPE RPF1 RPF2 RPL23 RPL37 RPL37A RPLP0 RPN1 RPS10 RPS15A RPS2 RPS20 RPS23 RPS24 RPS3 RRM1 RRP1B RSL24D1 RTF1 RUVBL2 SACM1L SBDS SCFD1 SCO1 SDAD1 SDHB SEC13 SEC23A SEC24C SEC63 SERINC1 SLC25A32 SLC25A40 SLC35H1 SMC3 SMC6 SNU13 SOD1 SPTLC2 SRP54 SSU72 SUCLA2 SUCLG1 SUPT6H TAF2 TARS1 TBC1D22B TCP1 TDP1 TECR THG1L THOC2 TNPO3 TOP2A TRAPPC2 TRAPPC3 TRIT1 TRMT10A TRMT11 TRMT5 TRMT6 TRRAP TTC27 TUBB4B TUFM UBA1 UBE2A UBE2D3 UBE2K UBE4B UCKL1 UGP2 UQCRFS1 VAC14 VCP VDAC2 VPS29 VPS35 VPS36 VPS45 VPS4B VPS52 WARS1 WARS2 WDHD1 WDR1 WDR33 WDR46 XPNPEP1 XPO1 XYLB YARS2 YEATS4 ZPR1

Column: 1471-2105-9-S12-S11-S4.xls-Supplementary_Table_4-Unnamed_3
Caption: P. falciparum and H. sapiens (and not intra-P. falciparum interactions) were found (Additional File **4**)  Additional file 4Table S4. Predicted inter-species interactions between P. falciparum and H. sapiens  Click here for file
Genes (1775): AARS1 ABCA1 ABCF1 ABCG2 ABHD16A ABL1 ACACA ACAP3 ACAT2 ACTA1 ACTA2 ACTB ACTC1 ACTG1 ACTL6A ACTN1 ACTN2 ACTN4 ACTR10 ACTR1B ACTR6 ACTR8 ACVR1 ACY1 ADAM19 ADAP1 ADCK1 ADCY8 ADCYAP1R1 ADD1 ADD2 ADORA1 ADORA2A ADORA2B ADRM1 ADSS2 AFTPH AGER AGTRAP AHCY AIF1 AIFM3 AIMP1 AIMP2 AJUBA AKAP1 AKAP10 AKAP11 AKAP4 AKAP5 AKAP7 AKAP8 AKAP9 AKR1B1 AKR1C3 AKR7A3 AKT1 AKT1S1 AKT2 AKTIP ALAD ALAS2 ALDH2 ALDH6A1 ALDOA ALDOB ALYREF AMBN AMFR AMPD2 AMPH ANKRD27 ANP32A ANP32B ANXA11 ANXA13 ANXA2 AP1AR AP1B1 AP1G1 AP1G2 AP1M2 AP1S1 AP1S2 AP2A2 AP2B1 AP3B1 AP3D1 AP3S1 AP4E1 APC APEX1 APOB AQP4 AR ARAF ARF1 ARF5 ARF6 ARFGEF2 ARFRP1 ARHGAP1 ARHGDIA ARID4A ARIH2 ARL15 ARL2BP ARL3 ARL4D ARL5A ARNT ARR3 ARRB2 ARSF ASCC2 ASCL2 ASIC3 ASS1 ATF1 ATF2 ATF7IP ATM ATN1 ATP2A2 ATP2B1 ATP5F1A ATP5F1B ATP5F1C ATP6AP2 ATP6V0D1 ATP6V1A ATP6V1D ATP6V1E1 ATPAF2 ATRX ATXN1 ATXN3 AURKA AXIN1 AXIN2 BACE1 BAG1 BAG6 BAK1 BARD1 BAZ2A BBS2 BCAS2 BCCIP BCL2 BCL2L11 BCL3 BCL6 BCOR BDP1 BECN1 BICD1 BID BIN1 BIRC2 BIRC3 BLM BLZF1 BMAL1 BMPR1B BMPR2 BRAF BRCA1 BRCA2 BRF1 BRMS1 BTF3 BTG1 BTG2 BTG3 BUB1 BUB1B C1QBP C2 CA12 CA2 CABIN1 CABP2 CACNB1 CALCOCO2 CALCR CALD1 CALM3 CALR CAMK1 CAMK2A CAMK2G CAMK2N2 CAMKK1 CAMKK2 CAMLG CAND2 CANX CAPN1 CAPN2 CAPNS1 CASP2 CASP3 CASP6 CASP7 CASP9 CASQ2 CAT CAV1 CBFA2T3 CBL CBR3 CBX1 CBX3 CBX5 CBY2 CCDC47 CCIN CCL14 CCNA1 CCNC CCND1 CCND3 CCNE1 CCR5 CCT3 CCT4 CCT5 CCT7 CD2AP CD2BP2 CD5 CD58 CD63 CD8A CDA CDC20 CDC25B CDC34 CDC37 CDC5L CDCA3 CDH1 CDK12 CDK2 CDK4 CDK5R1 CDK5R2 CDK5RAP2 CDK7 CDKN1A CDKN2A CDKN2C CDKN3 CDY1 CDYL CEBPB CELSR2 CENPF CENPV CEP126 CEP63 CFDP1 CFL1 CFTR CHAT CHD1 CHD3 CHD4 CHEK1 CHGB CHIC2 CHKA CHML CHMP1B CHMP2B CHRM4 CHUK CILK1 CKMT1B CLIC1 CLIC2 CLIC3 CLIC5 CLINT1 CLIP2 CLK1 CLK2 CLNS1A CLTB CLTC CNGA2 CNKSR1 CNN1 CNOT2 CNOT3 CNOT4 CNOT6 CNOT8 CNP COIL COPS5 COPS6 CORO2B COTL1 COX6B1 CPE CPNE1 CPOX CPSF3 CPSF6 CRAT CREB1 CREBBP CRELD1 CREM CRHR1 CRIP2 CRMP1 CRP CRY1 CS CSE1L CSF2RB CSNK1A1 CSNK1E CSNK2A1 CSNK2A2 CSNK2B CSTF2 CTBP1 CTDP1 CTLA4 CTNNB1 CTNND1 CTSB CTSC CTSL CTTN CUTA CUX2 CYC1 CYCS CYTH1 CYTIP DAPK2 DAXX DAZAP2 DCLRE1C DCP2 DCTN1 DCX DDB2 DDIT3 DDX17 DDX19B DDX20 DDX21 DDX24 DDX39A DDX42 DDX5 DDX6 DENR DERL1 DFFB DHFR DHPS DHRS2 DHX9 DIDO1 DISC1 DLD DLG1 DLG3 DLG4 DLG5 DLGAP1 DLGAP4 DLST DMAP1 DMC1 DMD DNAJA1 DNAJA3 DNAJB1 DNAJB9 DNAJC14 DNASE1 DNER DNM1 DNM2 DNM3 DNMBP DNMT1 DNMT3A DNMT3B DNMT3L DNTTIP2 DPM2 DPM3 DPP3 DPP4 DPPA2 DRD1 DTNA DTNBP1 DTX1 DTX3L DUSP23 DUSP3 DUT DVL1 DVL2 DVL3 DYNC1H1 DYNC1I1 DYNLL1 DYNLT3 DYRK1B E2F1 E2F4 EAF1 ECI2 EDF1 EED EEF1A1 EEF1B2 EEF1D EEF1G EEF2 EEF2K EFTUD2 EGFR EGR1 EHD2 EID2 EIF1AX EIF1AY EIF1B EIF2AK2 EIF2AK3 EIF2B1 EIF2B2 EIF2B3 EIF2B4 EIF2B5 EIF2S1 EIF2S2 EIF3C EIF3F EIF3H EIF3L EIF4EBP1 EIF4G1 EIF4G2 EIF5 EIF5A EIF5A2 EIF5B EIF6 ELK1 ELOF1 ELP1 EMCN EMG1 EMP3 ENO1 ENO2 ENO3 ENOX1 ENSA EP300 EP400 EPB41 EPB41L2 EPC1 EPC2 EPO EPOR EPRS1 EPS15 EPS8 ERBB2 ERCC2 ERCC3 ERCC5 ERG28 ERH ESR1 ESR2 ESRRB ESRRG ETF1 ETS1 EWSR1 EXOC5 EXOC8 EXOSC10 EXOSC5 EXOSC6 EXOSC8 EXOSC9 EXT1 EXT2 EZH2 F11R F5 FAF1 FAM107A FAM162A FANCC FANCD2 FAS FASN FBL FBLN2 FBP1 FBXO33 FDFT1 FER FGD4 FGF1 FGF2 FGF3 FGFR3 FHL2 FHL3 FHOD1 FIBP FIS1 FKBP1A FKBP3 FLG FLII FLNA FNBP1 FNTA FOS FOXE1 FOXG1 FRS3 FSCN1 FSHR FXR2 FYN FZR1 G6PD GABRB3 GABRR1 GABRR2 GAK GAP43 GAPDH GAS2 GAS7 GATA1 GBP1 GBP2 GBP7 GC GCC1 GCH1 GCM1 GDI2 GDNF GDPD2 GEMIN4 GEMIN5 GEMIN6 GEMIN7 GFAP GFM1 GGA3 GIT1 GIT2 GJB1 GKAP1 GLO1 GLP1R GLP2R GLUD1 GLUD2 GLUL GMEB1 GMFB GMPPB GNA15 GNAI2 GNAQ GNAS GNAZ GNB1 GNPAT GNPNAT1 GOLGA2 GOLGA4 GOLGA5 GOLM1 GORASP2 GP1BA GPHN GPI GPR37 GRAP GRAP2 GRB2 GRB7 GRIA3 GRIA4 GRIN1 GRIN2A GRIN2B GRIN2D GRIN3A GRK1 GRK2 GRK4 GRM3 GRM4 GRM5 GRM7 GSN GSPT1 GSPT2 GSR GSTA3 GSTP1 GTF2A1 GTF2B GTF2F1 GTF2F2 GTF2H1 GTF2H5 GTF2I GTF3C1 GYPC GYS1 H2AC18 H2BC21 HABP4 HAP1 HARS1 HBP1 HCFC1 HCK HCLS1 HDAC1 HDAC2 HDAC3 HDAC4 HDAC6 HDAC9 HECW2 HERC3 HEY2 HGS HIC1 HID1 HIF1A HIF1AN HIP1 HIP1R HIVEP1 HK1 HLA-A HMG20A HMGA1 HMGA2 HMMR HMOX2 HNRNPA1 HNRNPA2B1 HNRNPC HNRNPD HNRNPF HNRNPK HNRNPLL HOOK1 HOXB7 HPCA HPCAL1 HPF1 HPRT1 HR HRAS HSF1 HSP90AA1 HSP90AB1 HSP90B1 HSPA1A HSPA1B HSPA4 HSPA5 HSPA8 HSPB8 HSPBP1 HSPD1 HSPE1 HSPH1 HTATSF1 HTT HUS1 IARS1 IARS2 IDH3A IDH3B IFI16 IFNAR1 IFNAR2 IFNG IGF1R IGFBP3 IGFBP5 IKBKB IKBKE IKBKG IKZF1 IL16 IL17B IL2RB IL4R IMMT ING1 ING3 ING4 INO80 INO80B INPP4A INSR IPO11 IPO13 IQGAP1 IQGAP2 IRAG1 IRAK1 IRF2 IRF3 IRS1 ITGA2 ITGB1 ITGB1BP1 ITGB2 ITGB4 ITGB5 ITGB7 ITIH2 ITPKA ITPKB ITPR1 ITSN1 JAK1 JAK2 JUN JUNB KANSL1 KAT2A KAT5 KCNA4 KCNAB2 KCNN2 KCNN4 KCNQ2 KCNQ3 KCNQ5 KCTD15 KCTD17 KDM1A KDM4A KDR KHDRBS1 KIF13A KIF1C KIF20B KIF23 KIF5A KLC3 KLF1 KLF11 KLF6 KLHL2 KLHL20 KLHL8 KPNA3 KPNA5 KPNA6 KPNB1 KRAS KRT15 KRT18 KSR1 KTN1 L1CAM L3MBTL1 LAMP1 LAMP2 LAMTOR3 LASP1 LDB1 LDHA LDOC1 LEMD3 LGALS2 LGALS3 LIG1 LIN7A LMO3 LNX1 LRP12 LRPAP1 LRRC7 LSM1 LSM2 LSM3 LSM4 LSM5 LSM6 LSM7 LSM8 LTA LTF LUC7L2 LUC7L3 LYL1 LYN LYPLA2 LYST M6PR MACF1 MAD1L1 MAGEA1 MAGEA11 MAP1A MAP1B MAP2K2 MAP3K1 MAP3K10 MAP3K13 MAP3K14 MAP3K3 MAP3K4 MAP3K5 MAP3K7 MAP3K8 MAP4 MAPK1 MAPK12 MAPK14 MAPK15 MAPK3 MAPK8IP2 MAPKAPK3 MAPRE3 MAPT MARCKS MARK3 MARK4 MAST2 MAX MAZ MBD1 MBD2 MBD3 MBL2 MBP MCRS1 MDC1 MDH1 MDM2 MDM4 ME2 MECOM MED15 MED24 MED26 MED6 MED9 MEF2C MELK MELTF MEN1 MEOX2 MEX3B MGA MGAM MGMT MICALL1 MIER1 MINDY3 MINPP1 MIP MOCS2 MORF4L2 MPDZ MPHOSPH10 MPHOSPH6 MPP1 MPP3 MRE11 MRGBP MRPL38 MRPS31 MRTFB MS4A1 MTA1 MTF1 MTHFD1 MTR MUC1 MUTYH MVD MXD1 MYB MYC MYCN MYF5 MYF6 MYH13 MYH9 MYL1 MYLK MYO10 MYO16 MYO18B MYO1A MYO5A MYO6 MYO7A MYO9B MYOD1 MYOG MYT1 NAE1 NANS NAP1L1 NAP1L4 NAT9 NBN NCALD NCK1 NCOA1 NCOA2 NCOA3 NCOA6 NCOR1 NCOR2 NDC80 NDEL1 NDUFB3 NDUFS7 NECAB2 NEDD4 NEDD8 NEDD9 NELFCD NEUROD1 NF1 NFATC1 NFATC2 NFKB1 NFKB2 NFKBIA NFKBIB NFKBIE NFYA NGEF NIF3L1 NKX2-1 NKX2-5 NME2 NMI NMNAT1 NOL3 NOLC1 NOP58 NOS1 NOS3 NOTCH2 NOVA1 NPBWR1 NPLOC4 NPM1 NPR1 NPY1R NR2C2 NR2E1 NR2F2 NR3C1 NR3C2 NR4A2 NRF1 NRGN NRIP1 NRK NSFL1C NSMAF NTRK1 NTRK2 NTRK3 NUCLEOLIN NUDT18 NUDT21 NUDT3 NUMA1 NUP85 NUP88 NUP98 NXF1 OAT OAZ1 OAZ2 OBSCN OCLN OCRL ODC1 OFD1 OGDH OGT OLFM2 OPRM1 OPTC OS9 OTUB1 OTUD7B OTX2 PA2G4 PABPC1 PACS1 PAFAH1B1 PAFAH1B2 PAK1 PAK2 PAK4 PAK5 PAN2 PARD3 PARVA PATJ PAWR PAX6 PBK PBX1 PBX2 PCBP1 PCBP3 PCNA PCP4 PCSK1 PCSK5 PCYT1B PDC PDCD10 PDCL PDE1A PDE4D PDE5A PDE6D PDE6G PDGFRB PDHA1 PDLIM5 PDZD2 PEF1 PER1 PER2 PER3 PEX14 PFDN5 PFKM PFKP PFN1 PFN2 PGK1 PGR PHACTR1 PHAF1 PHB1 PHF12 PHF20 PHF20L1 PHF21A PHF5A PHKG1 PIAS1 PIAS3 PIAS4 PIGC PIGH PIGQ PIGR PIGY PIK3C3 PIK3R4 PIN1 PIN4 PINX1 PITPNA PITX2 PJA1 PKIA PKIB PKIG PKM PKN1 PKP2 PLA2G7 PLCB2 PLCB3 PLCD1 PLCG1 PLD1 PLEC PLEKHA5 PLEKHF2 PLK1 PLSCR1 PML PMM2 PMPCB PNN PNO1 PNPO POLA1 POLA2 POLD2 POLD3 POLE POLE3 POLE4 POLH POLI POLQ POLR1E POLR1H POLR2A POLR2C POLR2D POLR2E POLR2F POLR2G POLR2H POLR2K POLR2L POLR3E PPARD PPBP PPEF1 PPEF2 PPIA PPIB PPID PPIH PPM1A PPM1D PPM1F PPOX PPP1R12A PPP1R14A PPP1R15A PPP1R17 PPP1R1B PPP1R2 PPP1R3D PPP1R8 PPP2CA PPP2R1B PPP2R2B PPP2R2C PPP3CA PQBP1 PRDX2 PRDX3 PRKAA1 PRKAA2 PRKACA PRKAR1B PRKAR2A PRKCA PRKCB PRKCD PRKCE PRKCG PRKCI PRKD1 PRKD2 PRKDC PRKX PRL PRMT1 PRMT5 PRMT8 PRNP PRP4K PRPF18 PRPF3 PRPF4 PRPF40A PRPF6 PRPS1 PRPS1L1 PRPS2 PRPSAP1 PRRC2A PRSS23 PRTFDC1 PSAT1 PSEN2 PSIP1 PSMA1 PSMA2 PSMA3 PSMA4 PSMA5 PSMA6 PSMA7 PSMB1 PSMB2 PSMB3 PSMB4 PSMB5 PSMB6 PSMB7 PSMB9 PSMC1 PSMC2 PSMC3 PSMC4 PSMC5 PSMC6 PSMD1 PSMD10 PSMD11 PSMD2 PSMD4 PSMD5 PSMD7 PSME1 PSME3 PTEN PTH2R PTK2 PTMA PTN PTP4A3 PTPA PTPN1 PTPN3 PTPRA PTPRC PTPRM PTPRS PTTG1 PUF60 PUM1 PXN PYCARD PYCR3 QPRT RAB14 RAB29 RAB2A RAB3B RAB4A RABAC1 RABGEF1 RABGGTA RABGGTB RAC1 RACK1 RAD1 RAD17 RAD18 RAD23A RAD23B RAD51 RAD51AP1 RAD51B RAD51C RAD54B RAD54L RAD9A RAE1 RAF1 RALA RALB RAN RANBP1 RANBP3 RANGAP1 RAP1A RAPGEF4 RASA1 RASA3 RB1 RBBP4 RBBP7 RBL1 RBL2 RBM10 RBM15B RBM23 RBM4B RBM8A RBP1 RBPJ RCC1 RCHY1 RCOR1 RDH8 REC8 REL RELA RELB REN RENBP REXO2 RFC1 RFC2 RFC4 RFK RFX1 RGS10 RGS19 RGS2 RGS4 RHEBL1 RHOA RIC8A RIDA RIF1 RINT1 RIPK1 RIPK2 RIPK3 RIT2 RNASE2 RNASEH2A RNASEL RNF11 RNF126 RNF19A RNF5 RNF7 RNPS1 RORA RP9 RPA1 RPA2 RPE RPL5 RPL6 RPL7 RPL9 RPLP0 RPLP1 RPS15A RPS27A RPS3A RPS4X RPS6 RPS6KA2 RPS6KB1 RPS6KB2 RPS6KC1 RRAD RRM1 RRM2 RRM2B RRN3 RUNDC3A RUNX1T1 RUNX3 RUVBL1 RUVBL2 RWDD1 RXRA RXRG RYBP RYR1 S100A1 S100A12 S100A4 S100A6 S100B S100P SALL1 SAP18 SAP30 SARNP SAT1 SATB1 SCAF11 SCFD1 SCO1 SCTR SDC3 SDSL SEC16B SEC61B SEC62 SELENBP1 SELENOS SELP SENP1 SERPINF1 SETDB1 SF1 SF3A3 SF3B1 SF3B4 SF3B6 SFN SFPQ SH3GL2 SH3GL3 SH3GLB1 SH3KBP1 SHANK1 SHANK2 SHBG SHC1 SHMT1 SHOX SHROOM3 SIAH1 SIAH2 SIGIRR SIN3A SIN3B SKIL SKP1 SLC12A3 SLC16A8 SLC18A2 SLC25A10 SLC25A4 SLC25A6 SLC27A6 SLC2A1 SLC2A4 SLC30A3 SLC34A1 SLC35F6 SLC49A3 SLC6A3 SLU7 SMAD1 SMAD2 SMAD3 SMAD4 SMAD5 SMAD7 SMAD9 SMARCA2 SMARCA4 SMARCB1 SMARCC2 SMARCE1 SMC3 SMIM14 SMN1 SMTN SMURF1 SMURF2 SNAP23 SNAP25 SNCA SNRNP200 SNRNP40 SNRNP70 SNRPC SNRPD2 SNRPD3 SNRPE SNRPF SNRPG SNRPN SNTA1 SNUPN SNW1 SNX9 SOCS3 SOCS6 SOCS7 SORBS2 SOX5 SP1 SP3 SPEN SPIB SPINK7 SPP1 SPPL2A SPRR1A SPTA1 SPTAN1 SPTB SPTBN2 SQSTM1 SRC SRCAP SREK1 SRF SRP19 SRP54 SRPK1 SRPK2 SRSF1 SRSF10 SRSF11 SRSF2 SSR1 SSR2 SSRP1 ST3GAL2 ST3GAL3 STAG3 STAM STAM2 STARD13 STAT1 STAT2 STAT3 STAT5A STAU1 STMN1 STN1 STRAP STRN STRN3 STRN4 STUB1 STX1A STX5 STX7 SUB1 SUCLG2 SUDS3 SUGP1 SUMO1 SUMO4 SUPT5H SUV39H1 SYCP3 SYK SYNGAP1 SYNRG SYP SYT1 SYT5 SYVN1 TAB1 TAB2 TACC1 TADA3 TAF1 TAF10 TAF15 TAF9 TAGLN TAL1 TANK TAOK1 TAOK2 TAP1 TARS1 TBC1D17 TBCB TBCD TBK1 TBL1X TBP TBPL1 TCERG1 TCF3 TCF4 TCF7L2 TCP1 TERF2IP TFIP11 TGFB1I1 TGFBR1 TGFBR2 TGIF1 TGIF2 TGM2 TGOLN2 THAP1 THAP12 THG1L THRB TIMM23 TIMM44 TJP1 TLE1 TLN1 TLR1 TLR6 TM4SF1 TNFRSF1A TNFRSF1B TNIK TNKS TNNI1 TNNI2 TNNI3 TNNI3K TNNT1 TNPO3 TOB2 TOMM34 TOP1 TOP2A TOP2B TP53 TP53BP1 TP53BP2 TP73 TPD52L1 TPI1 TPM3 TRADD TRAF1 TRAF2 TRAF3 TRAF6 TRAPPC2L TRAPPC6A TREX2 TRIB2 TRIM23 TRIM27 TRIM3 TRIM39 TRIM9 TRIP13 TRPC3 TRPM7 TRPV1 TRPV4 TRPV6 TSC22D4 TSG101 TSPY1 TSSK6 TTF1 TTF2 TTN TUBA3C TUBA4A TUBA8 TUBB TUBB2A TUBB3 TUBB4B TUBG1 TXN TXNDC17 TXNIP TYK2 U2AF1 U2AF2 UBA1 UBA3 UBA52 UBB UBC UBE2B UBE2C UBE2D1 UBE2I UBE2K UBE2M UBE2R2 UBE3A UBE4B UBQLN1 UBQLN4 UBR7 UBTF UCHL1 UCHL3 UFD1 UMPS UNC119 UPF2 UPF3B UQCRFS1 UQCRH URI1 USHBP1 USO1 USP22 USP33 USP6NL UTRN VAMP4 VASP VAV1 VCL VCP VCPIP1 VDAC1 VDR VIL1 VIM VIPR1 VPS11 VPS16 VPS18 VPS28 VPS72 VTN WAS WASL WBP11 WBP4 WDCP WDR25 WDR5 WDR77 WEE1 WFS1 WRN WRNIP1 WT1 WWOX XIAP XK XPA XPC XPO1 XRCC1 XRCC3 XRCC4 XRCC5 XRCC6 XRN1 XRN2 YBX1 YEATS4 YES1 YTHDC1 YWHAB YWHAE YWHAG YWHAQ YWHAZ ZBED1 ZBTB16 ZBTB8A ZCCHC10 ZDHHC3 ZEB2 ZFAND5 ZFAND6 ZFPM1 ZFYVE9 ZHX1 ZMYM2 ZMYND11 ZNF277 ZNF337 ZNF354A ZNF408 ZNF510 ZNF512B ZNF521 ZNF593 ZNF76 ZNHIT1 ZRANB2 ZRSR2 ZSCAN4 ZWINT
